Paper: PMC8801604
Gene lists read by software from the paper's tables and supplementary files (Rummagene). Names were converted to human gene symbols, whatever the organism studied; row order is not kept.

Column: Table_1.docx-0-Symbol
Caption: A total of 31 overlapping genes were extracted for verification ( Figure 3E , **Supplementary Table S1**)  Click here for additional data file
Genes (31): ABCB1 ACSF2 BACE2 C4BPA C4BPB CD55 CFI CXCL1 CXCL3 DEFB4A DMBT1 DUOX2 DUOXA2 FCGR3B HMGCS2 IDO1 ISG20 LCN2 PCK1 PDZK1IP1 PFKFB3 PI3 REG1A REG1B S100A8 S100A9 SLC6A14 TCN1 TNIP3 UBE2L6 VNN1

Column: Table_1.docx-1-MCC; Table_1.docx-1-Degree
Caption: A total of 31 overlapping genes were extracted for verification ( Figure 3E , **Supplementary Table S1**)  Click here for additional data file
Genes (10): CFI CXCL1 DEFB4A DMBT1 DUOX2 FCGR3B LCN2 PI3 S100A8 S100A9

Column: Table_1.docx-1-MNC; Table_1.docx-1-ClusteringCoefficient; Table_1.docx-1-DNNC
Caption: A total of 31 overlapping genes were extracted for verification ( Figure 3E , **Supplementary Table S1**)  Click here for additional data file
Genes (10): C4BPA C4BPB CFI CXCL1 DEFB4A FCGR3B LCN2 PI3 S100A8 S100A9

Column: Table_1.docx-1-EPC; Table_1.docx-1-Cleseness
Caption: A total of 31 overlapping genes were extracted for verification ( Figure 3E , **Supplementary Table S1**)  Click here for additional data file
Genes (10): CXCL1 DEFB4A DMBT1 DUOX2 FCGR3B LCN2 PDZK1IP1 PI3 S100A8 S100A9

Column: Table_1.docx-1-Bottleneck
Caption: A total of 31 overlapping genes were extracted for verification ( Figure 3E , **Supplementary Table S1**)  Click here for additional data file
Genes (10): CD55 CFI CXCL1 DUOX2 DUOXA2 FCGR3B LCN2 PI3 S100A8 S100A9

Column: Table_1.docx-1-Cleseness_1; Table_1.docx-1-Radiality
Caption: A total of 31 overlapping genes were extracted for verification ( Figure 3E , **Supplementary Table S1**)  Click here for additional data file
Genes (10): CD55 CXCL1 DEFB4A DUOX2 FCGR3B LCN2 PDZK1IP1 PI3 S100A8 S100A9

Column: Table_1.docx-1-Radiality_1; Table_1.docx-1-Betweenness
Caption: A total of 31 overlapping genes were extracted for verification ( Figure 3E , **Supplementary Table S1**)  Click here for additional data file
Genes (10): CD55 CFI CXCL1 DMBT1 DUOX2 FCGR3B LCN2 PI3 S100A8 S100A9

Column: Table_1.docx-1-Stress
Caption: A total of 31 overlapping genes were extracted for verification ( Figure 3E , **Supplementary Table S1**)  Click here for additional data file
Genes (10): CD55 CFI CXCL1 DUOX2 FCGR3B LCN2 PDZK1IP1 PI3 S100A8 S100A9

Column: Table_1.docx-1-EcCentricity
Caption: A total of 31 overlapping genes were extracted for verification ( Figure 3E , **Supplementary Table S1**)  Click here for additional data file
Genes (10): CD55 CXCL1 CXCL3 DEFB4A DUOX2 FCGR3B LCN2 PI3 S100A8 S100A9
